Paper: PMC9789133
Source: Rummagene, which extracts columns of genes from supplementary tables. Genes are given as human symbols even where the study used another organism, and not in the table's order.

Column: 41598_2022_26915_MOESM1_ESM.docx-0-Gene
Caption: dehydrogenase (GAPDH), using the 2−ΔΔCT method. Primer pairs used are shown in Supplementary Table **S1**  Supplementary Information
Genes (10): CIDEA COX7A1 DIO2 GAPDH GPBAR1 IDE NR1H4 PRDM16 S1PR2 UCP1
